Gene lists read by software from the paper's tables and supplementary files (Rummagene). Names were converted to human gene symbols, whatever the organism studied; row order is not kept.

Genes (41): APLP2, AREG, ASAH1, C12orf75, CSTA, DSEL, FGFBP1, FRMD6, GLS, GPM6B, HMG20B, ID3, KRT14, KRT17, KRT5, KRT6A, KRT6B, LAMA3, LAMB3, LAMC2, LGALS3, MFSD12, MITF, MPC2, MYL6, OSTM1, PAEP, PCSK7, PGRMC1, PLEKHA5, PLPP3, QPCT, RAB27A, RAB32, S100A14, S100A2, SEPTIN11, SFN, SLC45A2, TBC1D7, TDRD3
Column: 41467_2025_65687_MOESM1_ESM.pdf-0-CALML5

Genes (2461): AADACL2, AADAT, AASDH, ABAT, ABCA12, ABCA13, ABCA2, ABCA4, ABCA5, ABCA6, ABCA7, ABCA9, ABCB1, ABCB11, ABCC1, ABCC11, ABCC12, ABCC3, ABCC5, ABCC8, ABCC9, ABCF1, ABCF3, ABHD16A, ABI3BP, ABITRAM, ABL1, ABLIM2, ABRAXAS1, ABTB3, ACAP3, ACBD7, ACE2, ACIN1, ACLY, ACMSD, ACOT11, ACOXL, ACP3, ACSL3, ACSM3, ACSM5, ACSS2, ACTA1, ACTN3, ACTR10, ACTR3, ACTR5, ACTR8, ACYP2, ADAM12, ADAM17, ADAM2, ADAM20, ADAM30, ADAM7, ADAMTS1, ADAMTS19, ADAMTS20, ADAMTS3, ADAMTS6, ADAMTSL3, ADARB2, ADD1, ADGRA1, ADGRA2, ADGRE1, ADGRE3, ADGRG3, ADGRG4, ADGRG7, ADGRL1, ADGRL2, ADGRL3, ADGRV1, ADH1B, AEBP2, AFF2, AFM, AGAP1, AGBL3, AGGF1, AGPS, AGRN, AGXT, AHI1, AIP, AJAP1, AK5, AK9, AKAIN1, AKAP4, AKAP6, AKAP9, AKIP1, AKNA, AKR1B15, AKR1C2, AKR1C8, AKT2, ALAD, ALAS1, ALDH1A2, ALDH1L1, ALG3, ALG8, ALK, ALPK3, ALX1, ALX4, AMBN, AMDHD1, AMN, ANAPC7, ANGPT4, ANGPTL6, ANHX, ANK2, ANKFY1, ANKRD11, ANKRD12, ANKRD16, ANKRD17, ANKRD24, ANKRD30A, ANKRD33, ANKRD34C, ANKRD44, ANKS1B, ANKUB1, ANO1, ANO5, ANO7, ANOS1, ANXA3, AOC3, AP1M1, AP1M2, AP2A1, AP3D1, APBA2, APBB1, APBB2, APC, APCDD1, APLF, APLN, APLP1, APOB, APOBEC1, APOE, APOL1, AQP1, ARFGEF1, ARFGEF3, ARHGAP21, ARHGAP25, ARHGAP36, ARHGAP39, ARHGAP4, ARHGAP40, ARHGAP45, ARHGEF15, ARHGEF16, ARHGEF4, ARHGEF40, ARHGEF7, ARID2, ARMC5, ARMC7, ARMCX4, ARMH3, ARNT2, ARPC3, ARPP19, ARRDC3, ART3, ASAP3, ASB14, ASB18, ASB2, ASPH, ASPHD1, ASPM, ASTN1, ASXL1, ATAD2B, ATAD3B, ATG14, ATL2, ATP10A, ATP13A5, ATP1A1, ATP1A2, ATP5MF-PTCD1, ATP6V0A4, ATP6V1F, ATP8A1, ATP8A2, ATP8B3, ATP9B, ATRNL1, ATXN2L, ATXN7L2, AUTS2, AVIL, AVPR2, B3GNT5, B4GALT5, BAAT, BAG3, BAIAP2L1, BAIAP3, BANK1, BARD1, BBOX1, BBS4, BBS7, BBS9, BCHE, BCL7C, BCO1, BCORL1, BDH1, BDNF, BDP1, BEST3, BHLHE40, BIN1, BIN3, BLNK, BLTP1, BLTP2, BLZF1, BMP3, BMP5, BMPR1A, BMPR1B, BMS1, BNIPL, BPIFB2, BPIFB4, BPIFB6, BRCA1, BRD10, BRD2, BRD8, BRDT, BRF1, BRINP2, BRIP1, BRS3, BRSK2, BSN, BTBD16, BTBD7, BTBD9, BTK, BTNL3, BUB1, C10orf67, C11orf58, C12orf71, C13orf42, C14orf93, C17orf58, C1D, C1orf87, C20orf173, C3, C3orf80, C5orf15, C6orf132, C7, C7orf57, C8orf74, C9orf50, CABIN1, CABP2, CABP5, CACNA1A, CACNA1B, CACNA1C, CACNA1D, CACNA1E, CACNA1F, CACNA1S, CACNA2D4, CACNG7, CADM1, CADM2, CAGE1, CAMK1, CAMK2A, CAMK2G, CAND2, CAPN11, CAPN14, CAPN3, CAPN5, CARD10, CARD14, CARF, CASC3, CASD1, CASP7, CASQ1, CATSPER2, CATSPERB, CBL, CBX8, CBY2, CC2D1A, CCDC116, CCDC125, CCDC13, CCDC136, CCDC141, CCDC146, CCDC170, CCDC175, CCDC178, CCDC18, CCDC185, CCDC191, CCDC60, CCDC7, CCDC70, CCDC73, CCDC74A, CCDC88B, CCDC91, CCDC97, CCL18, CCL21, CCN2, CCNB3, CCNF, CCR8, CCSER1, CCSER2, CCT3, CCT5, CCT8L2, CCZ1B, CD14, CD1C, CD200, CD209, CD36, CD46, CD48, CD84, CDC34, CDC42BPG, CDC42EP3, CDC73, CDCA2, CDCA3, CDH1, CDH12, CDH17, CDH18, CDH2, CDH23, CDH4, CDH7, CDHR2, CDHR5, CDK5, CDKAL1, CDKL2, CDKL5, CECR2, CELSR2, CELSR3, CEMIP, CEMIP2, CEP120, CEP128, CEP135, CEP164, CEP250, CEP350, CEP89, CERCAM, CERS3, CES4A, CES5A, CETN1, CFAP126, CFAP20DC, CFAP46, CFAP47, CFAP57, CFAP70, CFAP97, CFHR4, CHADL, CHAF1A, CHD2, CHD5, CHD7, CHD8, CHEK1, CHEK2, CHERP, CHML, CHN1, CHP1, CHP2, CHPF, CHRNA3, CHRNA4, CHRNA9, CHRNB2, CHST15, CHST7, CHST8, CHTF18, CIB4, CIC, CIITA, CILP2, CIMAP2, CIMIP4, CISH, CLCA1, CLCA4, CLCN2, CLDN18, CLEC16A, CLEC4M, CLN6, CLVS1, CMKLR1, CMPK1, CMPK2, CNBD2, CNGA1, CNGB1, CNNM1, CNOT12, CNR1, CNTLN, CNTN4, CNTN5, COG6, COL11A1, COL12A1, COL13A1, COL15A1, COL17A1, COL18A1, COL19A1, COL1A1, COL20A1, COL22A1, COL24A1, COL25A1, COL2A1, COL4A2, COL4A3, COL4A4, COL4A5, COL4A6, COL5A3, COL6A5, COL7A1, COLEC10, COLEC12, COLGALT1, COMMD8, COPS9, COQ8A, CORO7, COX15, CPA1, CPA3, CPEB3, CPLANE1, CPNE2, CPNE4, CPNE6, CPNE8, CPS1, CPVL, CRACDL, CRACR2A, CRAT, CREB5, CRISP2, CRLF1, CRLF2, CRTAM, CRY2, CRYBG2, CSE1L, CSF2RB, CSK, CSMD3, CSN1S1, CSPG4, CT47B1, CTBP1, CTC1, CTCF, CTLA4, CTNNA1, CTNND2, CTPS2, CTRL, CTTNBP2, CUBN, CUL9, CUX2, CWC22, CXCR2, CYBA, CYFIP1, CYP11B2, CYP1A1, CYP2B6, CYP2C18, CYP2C8, CYP3A5, CYP4F11, CYP4F3, CYP7A1, CYTH1, D2HGDH, DACT1, DAPK3, DCC, DCDC1, DCDC2, DCHS2, DDB1, DDHD1, DDIAS, DDN, DDOST, DDRGK1, DDX23, DDX24, DDX27, DDX3X, DDX3Y, DDX59, DDX60, DDX60L, DECR2, DEF8, DENND2B, DENND2C, DENND4A, DENND4B, DENND5A, DENND5B, DEPDC7, DGAT2, DGCR8, DGKB, DGKH, DHX34, DHX35, DHX38, DIAPH3, DICER1, DIDO1, DIP2A, DIP2C, DIS3, DLG2, DLG4, DLGAP2, DMBT1, DMD, DMRTA2, DMXL1, DNAAF11, DNAH17, DNAH2, DNAH3, DNAH5, DNAH6, DNAH7, DNAH8, DNAH9, DNAJA3, DNAJC11, DNASE2B, DNHD1, DNM2, DNM3, DNMBP, DNMT1, DNMT3L, DOCK11, DOCK6, DOCK7, DOCK8, DOCK9, DOP1B, DPM2, DPP10, DPP6, DPYSL2, DPYSL3, DRC11, DRC11L, DSC1, DSC3, DSCAM, DSCAML1, DSEL, DSG1, DSG3, DSP, DSPP, DST, DTL, DTX3L, DUOX1, DUSP10, DUSP19, DUSP22, DXO, DYNC1H1, DYNC2H1, DYNLT5, DYRK1B, DZANK1, E2F8, ECE2, ECEL1, ECPAS, ECT2L, EDC4, EFCAB9, EFHC1, EFHC2, EFHD1, EGF, EIF2AK4, EIF2B2, EIF2S3B, EIF3K, ELAVL2, ELF3, ELK1, ELOVL7, ELP1, ELSPBP1, EMILIN3, EML5, ENG, ENO2, ENOSF1, ENPP1, ENPP6, ENTHD1, ENTPD6, ENTREP3, EPAS1, EPB41, EPB41L4B, EPCAM, EPHA1, EPHA2, EPHA5, EPHA6, EPHB4, EPM2A, EPN1, EPRS1, EPS15L1, ERAL1, ERAS, ERBB4, ERCC3, ERICH3, ERLEC1, ERV3-1, ESCO2, ESPL1, ESRP2, ETV3, ETV6, ETV7, EVC2, EVPL, EXOSC9, EYA2, EYA3, F11, F12, F13B, F2, F5, F8, FA2H, FAM107B, FAM131A, FAM169A, FAM178B, FAM184A, FAM194C, FAM47A, FAM50A, FAM89B, FANCD2, FANCE, FANCM, FAP, FARP2, FASTKD2, FAT1, FAT2, FAT3, FATE1, FBLL1, FBN1, FBN2, FBN3, FBXL14, FBXL2, FBXL7, FBXO25, FBXO3, FBXO30, FBXO39, FBXO40, FBXO46, FBXO6, FBXW8, FCER1G, FCGBP, FCHO2, FCRL5, FCRLA, FCSK, FDPS, FDXACB1, FER1L6, FEZ1, FGD4, FGF13, FGF19, FGFR2, FGFR4, FGG, FHIP1B, FHL2, FHOD3, FIGN, FKBP15, FKBPL, FLG, FLG2, FLI1, FLNA, FLNB, FLRT2, FMN1, FMN2, FN1, FN3K, FOXD1, FOXN2, FOXO1, FOXR2, FRAS1, FREM1, FREM2, FRMPD1, FRMPD3, FRMPD4, FRZB, FSCB, FSIP2, FSTL4, FUBP3, FUT3, FXYD2, FYB1, FZD10, FZD6, FZD8, FZD9, G3BP1, GABARAP, GABRA2, GABRA5, GABRD, GABRE, GABRR2, GAD2, GALC, GALNT13, GAPDH, GAPVD1, GAREM1, GARIN5A, GARIN5B, GARNL3, GAS2L3, GAS6, GATA2, GBA3, GBF1, GBP3, GBP4, GBP7, GCN1, GCNA, GCSH, GDAP1, GDF7, GDNF, GEMIN7, GFI1B, GGA3, GHRL, GIGYF1, GIMAP5, GINS1, GIT1, GIT2, GJC2, GJE1, GK2, GK5, GLB1L2, GLDC, GLDN, GLIPR1, GLIPR1L2, GLIS1, GLIS3, GLP1R, GLS, GLYAT, GLYR1, GMNC, GNA14, GNAZ, GNB3, GNB5, GNPAT, GOLGB1, GOSR2, GP2, GPC3, GPHN, GPN3, GPR107, GPR158, GPRIN1, GRB7, GREB1L, GRIA3, GRID2, GRID2IP, GRIK3, GRIN2A, GRIN2B, GRIP2, GRK4, GRK5, GRK7, GRM2, GRM4, GRM5, GRXCR1, GSDMD, GSG1, GSTCD, GTF2F1, GTF2IRD1, GTF3C5, GTPBP2, GTPBP3, GUCY1B1, GUCY2C, GUCY2D, GUCY2F, GZF1, H1-1, H1-7, HACD3, HADH, HAP1, HAPLN3, HAPSTR1, HAVCR1, HCAR1, HCCS, HCFC1, HCFC2, HCK, HCLS1, HCN1, HCN2, HCRTR2, HDAC1, HDAC10, HDAC6, HDAC7, HDAC9, HEATR1, HEATR6, HEATR9, HECA, HECTD1, HELB, HELZ2, HEMK1, HEPH, HERC2, HERC4, HERC5, HGFAC, HIBADH, HIKESHI, HINT2, HIP1R, HIRA, HIVEP1, HIVEP2, HJV, HKDC1, HMGCR, HMGCS2, HMGN5, HNF1A, HNF4G, HNRNPF, HNRNPLL, HORMAD2, HOXB1, HOXB3, HPF1, HPS4, HRNR, HS2ST1, HS6ST2, HSD11B1L, HSF5, HSPA5, HSPG2, HTR2C, HTR3B, HTR3D, HTR4, HYDIN, HYOU1, IBSP, ICA1, ICE1, ICE2, IDO1, IDO2, IFIT1B, IFNAR1, IFNG, IFNGR1, IFT122, IFT172, IFT27, IGF2BP1, IGF2BP2, IGF2R, IGSF10, IGSF11, IGSF9, IHH, IHO1, IKZF1, IKZF4, IL17RE, IL18RAP, IL23R, IL5RA, IMPG2, INF2, INO80B, INPP4B, INPP5D, INPP5J, INPPL1, INSC, INSIG1, INSYN1, INTS10, IPCEF1, IPO8, IQCE, IQGAP2, IQSEC1, IQUB, IRF2BP1, IRS1, ITGA6, ITGA7, ITGA9, ITGAE, ITGAL, ITIH2, ITIH6, ITLN1, ITPA, ITPR1, ITPR2, ITPR3, ITPRID1, ITSN1, JADE3, JAK2, JAK3, JPH1, JPT1, KANSL3, KAT2B, KAT6A, KATNAL2, KBTBD12, KBTBD7, KCNA10, KCNAB2, KCNB1, KCNC1, KCNC2, KCNH1, KCNH2, KCNH8, KCNJ1, KCNJ13, KCNMA1, KCNN1, KCNN2, KCNQ5, KCNRG, KCNU1, KCNV1, KCNV2, KCP, KCTD19, KCTD21, KCTD8, KDM4B, KDM5A, KDM5B, KDM5C, KDR, KHDC4, KHDRBS2, KHSRP, KIAA0319, KIAA0408, KIAA0586, KIAA0825, KIAA1217, KIAA1549, KIAA1614, KIF11, KIF17, KIF18B, KIF1C, KIF21A, KIF21B, KIF26A, KIF26B, KIF4B, KIF7, KIFAP3, KIFC1, KLC1, KLC3, KLF16, KLHDC3, KLHDC8A, KLHL2, KLHL34, KLHL36, KLHL6, KMT2A, KMT2B, KMT2D, KNL1, KPNB1, KRAS, KRT10, KRT13, KRT15, KRT19, KRT24, KRT3, KRT33A, KRT5, KRT6B, KRT7, KRT71, KRT76, KRT8, KRT84, KRT86, KRT9, KRTAP5-10, KRTAP5-6, KSR2, KY, L1CAM, L1TD1, L3MBTL1, L3MBTL4, LACRT, LACTBL1, LAD1, LAIR2, LAMA3, LAMA4, LAMA5, LAMC1, LARGE2, LARP6, LARS2, LCMT2, LCN8, LCORL, LDLRAD4, LEPR, LHX1, LILRA4, LIMS2, LIN52, LIN54, LIPA, LIPM, LITAF, LLGL2, LMAN1L, LMBR1L, LMF1, LMOD2, LMTK2, LNX1, LOXHD1, LOXL4, LPAR1, LPAR2, LPO, LRATD1, LRATD2, LRCH4, LRIF1, LRIT2, LRIT3, LRP1, LRP1B, LRP2, LRRC34, LRRC43, LRRC49, LRRC4B, LRRC53, LRRC63, LRRC7, LRRC9, LRRN2, LRTM2, LRTM3, LSR, LTBP2, LTV1, LY75-CD302, LYPD2, LYPLA1, LYST, LZTFL1, LZTS2, MACC1, MACF1, MAD2L1, MAGEA11, MAGEA3, MAGEC1, MAGEC3, MAGEL2, MAGI1, MAGI2, MAL2, MAMDC2, MAMLD1, MAN1B1, MAN2C1, MAP1A, MAP1B, MAP2K6, MAP3K19, MAP3K5, MAP3K7, MAP4K4, MAP7, MAPK13, MAPK15, MAPK4, MAPK7, MAPT, MARCHF10, MARCHF8, MARCO, MARF1, MAST3, MAST4, MBIP, MBOAT1, MCCC2, MCM2, MCM4, MDC1, MDFI, MDH1B, MDH2, MDK, MECP2, MED12L, MED23, MED24, MEGF6, MEI4, MEIS1, MEP1A, MERTK, MET, METTL8, MGA, MGAM, MGAT4B, MGAT4C, MGST1, MIA3, MICB, MICU2, MID1, MIEF1, MIEN1, MIGA2, MINDY4, MINK1, MKKS, MKS1, MLH1, MLIP, MLLT10, MLNR, MLPH, MLYCD, MN1, MOB2, MOCOS, MOG, MON2, MORC3, MORN4, MPDZ, MPHOSPH6, MPL, MPP1, MPPE1, MRC2, MRGPRX4, MROH2B, MROH5, MROH6, MROH7, MROH9, MRPL21, MRPL28, MS4A1, MS4A14, MS4A6A, MSANTD3-TMEFF1, MSH4, MSRB1, MTA1, MTBP, MTCH1, MTCL1, MTCL3, MTERF1, MTMR1, MTMR11, MTMR14, MTMR4, MTOR, MTUS2, MUC16, MUC17, MUC19, MUC22, MUC5AC, MUC5B, MVB12A, MYADML2, MYB, MYBL2, MYBPC1, MYBPC2, MYCBP2, MYH14, MYH2, MYH7, MYH9, MYL6B, MYL7, MYLIP, MYLK, MYLK3, MYO10, MYO18B, MYO1A, MYO1C, MYO5B, MYO5C, MYO7A, MYO7B, MYPOP, MYRF, MYRIP, NAA11, NAA15, NAA35, NAAA, NAB2, NABP2, NACA2, NADK, NALCN, NAMPT, NAPB, NAV2, NBEAL1, NCAM2, NCAN, NCAPD2, NCKAP5, NCOA2, NCOR2, NCR1, NCR2, NDNF, NDP, NDUFAF6, NDUFB2, NDUFB8, NDUFV1, NEB, NEDD4L, NEFM, NEK1, NEK10, NEK3, NEK5, NELFB, NELFCD, NEMP1, NETO1, NETO2, NEU1, NEU3, NEUROD1, NEUROD6, NEXMIF, NFAM1, NFATC2, NFKBIB, NFYB, NGRN, NHSL1, NIP7, NIPAL4, NIPBL, NIPSNAP2, NLRC5, NLRP1, NLRP10, NLRP11, NLRP13, NLRP14, NLRP2, NLRP3, NLRP4, NME7, NMUR2, NOL6, NOS3, NOSIP, NOTCH3, NOX4, NPAP1, NPAS2, NPAS3, NPAS4, NPAT, NPC1L1, NPEPL1, NPHP1, NPLOC4, NPR3, NPS, NPY1R, NR0B1, NR3C1, NR3C2, NR4A1, NRAP, NRBP1, NRG1, NRK, NRL, NRROS, NSD1, NSD3, NSG1, NSUN2, NT5M, NTN5, NTRK2, NTRK3, NUBPL, NUP188, NUP210, NUP214, NUP42, NUP58, NUP93, NUTM1, NWD1, NWD2, NXF1, NXNL1, NXPE3, NXPE4, NYX, OAS3, OBP2B, OBSCN, ODAD2, OFD1, OGDH, OLFM3, OOEP, OPALIN, OPRL1, OPRM1, OR10G7, OR10H5, OR10Q1, OR11H6, OR12D2, OR13A1, OR1L4, OR1N1, OR1S1, OR2AJ1, OR2B2, OR2C1, OR2D3, OR2L13, OR2L8, OR2T6, OR4C16, OR4C5, OR4D1, OR4D10, OR4K5, OR4M1, OR4N2, OR4N5, OR4P4, OR4S2, OR51B2, OR51E2, OR51G1, OR52A1, OR52A5, OR52J3, OR52R1, OR56A3, OR5A2, OR5H2, OR5L2, OR5T2, OR6A2, OR6C1, OR6C70, OR6C75, OR6C76, OR6F1, OR6K3, OR6K6, OR6P1, OR6Q1, OR7A5, OR8A1, OR8B12, OR8B3, OSBPL2, OSBPL6, OSM, OTC, OTOA, OTOF, OTOG, OTOL1, OTUD5, P2RX1, P2RY4, P3H3, PABPC3, PADI6, PAF1, PAFAH1B1, PALMD, PANK4, PAPPA2, PARD6A, PARD6B, PARN, PARP1, PARP15, PARP3, PARVB, PASD1, PASK, PATJ, PAWR, PAX4, PAX6, PAX8, PBK, PBXIP1, PC, PCARE, PCBP4, PCDH10, PCDHA13, PCDHB11, PCDHB6, PCDHB8, PCDHGA1, PCDHGA10, PCDHGA3, PCDHGA4, PCDHGA5, PCDHGA6, PCDHGA8, PCLO, PCNT, PCNX2, PCSK4, PCSK6, PCSK9, PDCD11, PDCL, PDCL3, PDE11A, PDE1C, PDE3A, PDE6A, PDE7B, PDK3, PDLIM7, PDP2, PDS5B, PDXDC1, PDZD7, PDZD8, PDZD9, PEAK1, PECR, PELP1, PER2, PEX1, PFAS, PFKFB3, PFKP, PGAP2, PGAP6, PGGHG, PGLYRP2, PGM1, PHKA1, PHKB, PHLDB1, PHLDB3, PHLPP2, PHOSPHO1, PHRF1, PHYHD1, PI4K2B, PIAS1, PIERCE2, PIEZO2, PIF1, PIGX, PIK3AP1, PIK3R5, PIKFYVE, PILRA, PIR, PITX2, PKD1L1, PKD1L2, PKD1L3, PKD2L1, PKHD1, PKLR, PKN3, PKNOX2, PKP2, PLA2G4A, PLA2G4E, PLB1, PLCB1, PLCH1, PLCH2, PLD5, PLD6, PLEC, PLEK, PLEKHA7, PLEKHG3, PLEKHG4B, PLEKHG5, PLEKHG6, PLGLB2, PLK4, PLPPR4, PLS1, PLSCR2, PLXDC1, PLXDC2, PLXNA1, PLXNB3, PMM2, PNLDC1, PNLIPRP2, PNPLA7, POLB, POLD2, POLE, POLI, POLQ, POLR1C, POLR3C, POLR3E, POLRMT, POM121L2, PON1, POP1, POU5F1B, PPARA, PPARGC1B, PPFIA4, PPP1R17, PPP2R2C, PPP2R5E, PPP4R1, PPP5C, PRAG1, PRAMEF7, PRB4, PRDM11, PRDM6, PRDM9, PRELID3A, PREP, PRF1, PRKAA2, PRKAG2, PRKCA, PRKCG, PRKD3, PRKN, PRND, PRODH2, PROX2, PRPF19, PRPF38A, PRPH2, PRR12, PRSS16, PRSS57, PRTG, PRUNE2, PSG9, PSIP1, PSMA8, PSMD2, PSME4, PSMG1, PSMG4, PTAFR, PTCH1, PTCH2, PTCHD1, PTCHD3, PTCHD4, PTGS1, PTK2B, PTK7, PTPN12, PTPN23, PTPRB, PTPRD, PTPRF, PTPRN, PTPRN2, PTPRO, PTPRQ, PTPRU, PTPRZ1, PYGO2, PYURF, RAB11A, RAB11FIP5, RAB19, RAB24, RAB30, RAB39B, RAB44, RAB7A, RABGAP1L, RAD18, RAD51AP2, RAF1, RAG1, RALGAPA1, RALGPS2, RALYL, RANBP17, RANBP6, RAP1GDS1, RAPGEF1, RAPGEF4, RAPGEF6, RASA3, RASAL1, RASAL2, RASGEF1C, RASGRP3, RASGRP4, RASIP1, RASL12, RASSF6, RBBP4, RBBP6, RBFA, RBFOX1, RBL2, RBM10, RBM11, RBM19, RBM20, RBM45, RBM47, RBP3, RBPJL, RCC2, RD3, REEP3, REG1B, REN, REPS2, RERG, REST, REV1, REV3L, RFESD, RFX1, RGMA, RGS21, RGS6, RGS7, RGSL1, RHBDF2, RHBDL3, RHOJ, RIMBP2, RIMKLA, RIMS1, RIMS2, RIPOR2, RLIG1, RLN3, RMDN2, RMND5B, RNASET2, RNF123, RNF150, RNF213, RNF40, ROBO1, ROBO3, ROM1, ROS1, RP1L1, RPA4, RPAP1, RPAP2, RPH3AL, RPL19, RPL7L1, RPRD2, RPS6KA2, RPS6KA5, RPS6KL1, RPTOR, RRBP1, RRP12, RRP1B, RSPO3, RSRC2, RTEL1, RTF2, RTL1, RTL3, RTN4R, RTN4RL2, RTTN, RUFY1, RUNX1, RUSC1, RUVBL2, RYR1, RYR2, RYR3, S100A16, S1PR3, SACK1B, SACK1H, SACS, SAFB2, SALL2, SAMD7, SAMD9, SAPCD2, SBF1, SCAF1, SCAF4, SCAMP4, SCAND3, SCD, SCG2, SCML2, SCML4, SCN11A, SCN1A, SCN4A, SCN5A, SCN8A, SCNN1B, SCYL2, SDAD1, SDK2, SDR42E1, SDR9C7, SEC14L4, SEC14L5, SEC16A, SEC16B, SEC23A, SEC23B, SEC31B, SEL1L3, SELENOP, SEMA3D, SEMA4A, SEMA5A, SEMG1, SEMG2, SENP2, SEPTIN9, SERPINA12, SERPINB13, SERPINB8, SERPINI2, SETD4, SETD7, SETDB2, SFI1, SFMBT2, SFTPA1, SFTPB, SGCZ, SGK1, SGPP1, SGPP2, SGSM1, SGSM3, SGTA, SH2D1B, SH2D3A, SH2D6, SH3BGRL, SH3GL2, SH3GL3, SH3PXD2A, SHANK3, SHCBP1L, SHH, SHOC2, SHPK, SHPRH, SHROOM2, SHROOM4, SI, SIGLEC5, SIL1, SIPA1L2, SKAP1, SKAP2, SLAMF7, SLBP, SLC11A2, SLC12A3, SLC12A7, SLC12A9, SLC13A1, SLC15A2, SLC16A10, SLC17A3, SLC17A5, SLC1A6, SLC22A10, SLC22A8, SLC24A5, SLC25A13, SLC25A20, SLC25A23, SLC25A32, SLC26A5, SLC26A9, SLC28A3, SLC29A2, SLC2A2, SLC2A5, SLC2A7, SLC30A10, SLC34A3, SLC35A4, SLC35F1, SLC37A1, SLC38A7, SLC38A8, SLC39A12, SLC39A5, SLC3A1, SLC3A2, SLC43A1, SLC44A2, SLC44A4, SLC44A5, SLC4A4, SLC5A10, SLC5A11, SLC5A12, SLC5A8, SLC6A11, SLC6A2, SLC6A4, SLC6A8, SLC7A14, SLC7A2, SLC7A3, SLC7A6OS, SLC8A1, SLC9A2, SLC9C1, SLCO3A1, SLCO4A1, SLCO4C1, SLCO5A1, SLFN14, SLIT1, SLITRK5, SLITRK6, SLX4, SMARCA2, SMARCC1, SMARCC2, SMC4, SMCO1, SMG6, SMIM22, SMPD1, SMTN, SNAP25, SNAP91, SNAPC4, SNCAIP, SNRPB, SNX2, SNX20, SNX31, SNX8, SOAT2, SORBS1, SORCS2, SORCS3, SOX14, SOX30, SP100, SP110, SP140, SP7, SPAG1, SPATA17, SPATA2, SPATA21, SPATA31E1, SPATA31H1, SPC24, SPCS2, SPECC1L, SPEF2, SPINK5, SPMAP2, SPMAP2L, SPMIP7, SPRED1, SPRYD4, SPTA1, SPTBN1, SPTBN2, SPTBN4, SPTBN5, SPTY2D1, SRARP, SRBD1, SSC5D, ST3GAL3, ST6GAL2, ST7, ST8SIA2, ST8SIA3, ST8SIA4, STAB1, STARD3, STARD4, STARD6, STIM1, STING1, STK10, STK36, STK39, STMN4, STON1, STRIP1, STT3A, STXBP1, STXBP2, STXBP5L, SUCNR1, SUCO, SUGP2, SUGT1, SULT1A1, SULT1C3, SUN5, SUPT6H, SURF6, SV2A, SV2C, SVOP, SYNE1, SYNE2, SYNJ2, SYNM, SYNPO2, SYNPR, SYP, SYT10, SYT14, SYT15, SYT16, SYT8, SYTL2, SZRD1, SZT2, TAAR2, TACC3, TAF15, TARS1, TAS1R2, TAS2R38, TAS2R42, TASOR2, TATDN2, TBC1D1, TBC1D13, TBC1D23, TBC1D30, TBC1D31, TBC1D5, TBCD, TBCK, TBR1, TBX22, TBX3, TBX5, TCERG1L, TCF3, TCF4, TCF7L2, TCP11L2, TDRD7, TDRD9, TDRKH, TECPR1, TEFM, TENM1, TENM2, TENM3, TENT2, TENT4B, TEP1, TERT, TET2, TEX13B, TEX15, TFAP2D, TFDP3, TFPT, TG, TGDS, TGFB1I1, TGM4, THADA, THAP9, THBD, THEMIS, THOC2, THSD1, THSD7B, TIAM1, TICAM1, TIFAB, TIGD3, TIGIT, TIMD4, TIMM44, TIMP3, TJP2, TLR8, TM4SF20, TM9SF4, TMCO5A, TMED8, TMEFF1, TMEM11, TMEM121B, TMEM128, TMEM132B, TMEM132C, TMEM132D, TMEM141, TMEM145, TMEM177, TMEM182, TMEM184C, TMEM202, TMEM207, TMEM209, TMEM25, TMEM255B, TMEM266, TMEM33, TMEM39B, TMPO, TMPRSS11B, TMPRSS12, TMPRSS4, TMPRSS7, TMPRSS9, TMTC4, TNC, TNFRSF1B, TNFRSF8, TNFRSF9, TNFSF9, TNIK, TNPO2, TNRC18, TNXB, TOGARAM2, TOP2B, TOP3B, TOPAZ1, TOR1AIP1, TP53BP1, TP53TG5, TP73, TPM4, TPR, TPTE, TRAF1, TRANK1, TRAPPC2L, TRAPPC3L, TRAPPC9, TREML4, TRHR, TRIM27, TRIM35, TRIM4, TRIM48, TRIM5, TRIM58, TRIM64C, TRIM67, TRIML1, TRIOBP, TRIP11, TRIP12, TRIP13, TRMT10C, TRMT112, TRMT2B, TROAP, TRPM1, TRPM6, TRPM7, TRPM8, TRPV1, TSC1, TSC2, TSHZ1, TSHZ2, TSKU, TSPAN4, TSPAN5, TSPAN7, TSPOAP1, TSPYL1, TTBK2, TTC21B, TTC23, TTC24, TTC29, TTC6, TTC9B, TTC9C, TTK, TTN, TUBA3C, TUBB, TUBB8, TUBGCP6, TULP3, TXK, TXNDC15, UAP1, UBASH3A, UBE2H, UBE2L3, UBE3B, UBN1, UBQLN4, UBR2, UBR4, UBR5, UCK1, UCKL1, UGGT1, UGGT2, UGP2, UGT1A9, UGT3A1, UHRF2, ULK2, UNC13C, UNC45A, UNC5C, UNC79, UNC80, UPF3A, UPK1B, URB1, URGCP-MRPS24, USE1, USH1C, USH2A, USP14, USP22, USP24, USP34, USP36, USP43, USP6, UTP20, UTRN, UVSSA, VANGL2, VASH1, VCAN, VCP, VCPIP1, VEGFA, VEPH1, VGLL3, VIPAS39, VIT, VPS13A, VPS13B, VPS13D, VPS28, VPS33A, VPS35L, VPS36, VPS39, VPS51, VPS52, VSIG10, VSTM1, VSTM2B, VWA8, VWF, WASHC4, WDFY4, WDR17, WDR20, WDR24, WDR31, WDR64, WHRN, WNK4, WNT5A, WNT9B, WSCD1, WT1, XAF1, XIAP, XIRP2, XKR6, XPC, XPO5, XPR1, XRN1, XRRA1, XYLB, YAP1, YEATS2, YES1, YIF1A, YLPM1, ZAN, ZBED1, ZBED8, ZBP1, ZBTB26, ZBTB4, ZBTB5, ZC3H11D, ZC3H12C, ZC3H13, ZC3H4, ZC3H7B, ZCCHC8, ZCRB1, ZCWPW1, ZDBF2, ZEB1, ZFAND5, ZFAT, ZFC3H1, ZFHX2, ZFP64, ZFP92, ZFYVE26, ZFYVE27, ZFYVE9, ZHX3, ZMIZ2, ZMYM3, ZMYND12, ZMYND8, ZNF136, ZNF182, ZNF217, ZNF226, ZNF229, ZNF264, ZNF274, ZNF285, ZNF317, ZNF318, ZNF319, ZNF32, ZNF341, ZNF382, ZNF384, ZNF385C, ZNF398, ZNF407, ZNF423, ZNF425, ZNF430, ZNF433, ZNF443, ZNF444, ZNF469, ZNF470, ZNF480, ZNF500, ZNF516, ZNF518A, ZNF521, ZNF528, ZNF530, ZNF541, ZNF546, ZNF572, ZNF584, ZNF585A, ZNF594, ZNF608, ZNF616, ZNF618, ZNF646, ZNF653, ZNF662, ZNF667, ZNF684, ZNF697, ZNF705A, ZNF706, ZNF71, ZNF746, ZNF77, ZNF785, ZNF786, ZNF789, ZNF791, ZNF804A, ZNF804B, ZNF835, ZNF836, ZNF843, ZNF846, ZNF875, ZP1, ZP2, ZRANB2, ZRANB3, ZSCAN1, ZSCAN5B, ZW10, ZYX
Column: 41467_2025_65687_MOESM6_ESM.xlsx-Fibroblasts-Table_S2

Paper: PMC12660313 (part 1 of 4)
